Paper: PMC10683118
Gene lists read by software from the paper's tables and supplementary files (Rummagene). Names were converted to human gene symbols, whatever the organism studied; row order is not kept.

Column: 12903_2023_Article_3606.nxml--Gene
Caption: no significant difference were found between the two areas at other time points (Table **3**)  Comparisons of five biomarkers at six time points in the PAOO and the control areasBiomarkersKLF10SYT7APOA1FBN1NOTCH1
Genes (12): APOA1 C3 KLF10 HDAC1 SYT7 ERCC2 ABCA3 FBN2 TRAF6 FBN1 DCHS1 NOTCH1

Column: 12903_2023_Article_3606.nxml--Unnamed_0
Genes (5): KLF10 NOTCH1 SYT7 APOA1 FBN1
